Paper: PMC12187687
Source: Rummagene, which extracts columns of genes from supplementary tables. Genes are given as human symbols even where the study used another organism, and not in the table's order.

Column: DataSheet1.pdf-0-Unnamed_0
Genes (6): CRP, IL10, IL17A, IL2, IL6, TNF
